Paper: PMC13753672 (part 18 of 61)
Source: Rummagene, which extracts columns of genes from supplementary tables. Genes are given as human symbols even where the study used another organism, and not in the table's order.

Column: PTR-40-6154-s001.xlsx-Sheet1-Unnamed_47
Genes (2493): HCN3, EFNB3, MTCP1, DNAJC21, TMEM126B, MEF2A, CTH, PHKB, XKR6, CENPE, SLC25A32, GGNBP2, LRR1, SCAI, USP16, ENY2, GNL3, RFX7, RIOK1, TUT4, RNF141, RTN4RL2, CEP112, STYX, PLEKHN1, IFITM1, HYLS1, CLK2, DNAJC8, APPL1, TCF4, ARSJ, WDR47, SNAPC3, FAM135B, PIK3CA, RBM20, R3HDM1, WRN, PLEKHA4, ORC2, RPGRIP1L, UBE2W, CAMK1D, ADH1A, NPM2, LIMS2, CCDC25, HYCC2, AMOTL2, TEX30, SAXO4, STAT1, IMPACT, GABBR1, GPR162, LYRM7, LACTB2, PIAS1, CWF19L2, VLDLR, SSB, ZNG1A, FAM199X, DFFB, USP8, SS18, RIOK2, DENND11, SPATA9, SRRM2, CUL5, CERCAM, ESYT2, SMIM15, DDX50, SLF1, FABP5, B2M, TMEM87B, GADD45B, SDAD1, TRDMT1, DDX52, CFAP97, PLSCR2, DUSP11, DENND1B, INHBA, TRIM24, DHRS9, ZNF260, APOD, RESF1, ONECUT2, ATR, CIP2A, PIK3C2A, CNOT4, CLASRP, F2R, MECOM, AGO3, PPP4R2, LTV1, PPP1R3B, DDX60, NCAPG2, PLPPR3, IKBIP, UNC13C, HYAL1, LCA5, ARL5A, RPP38, ORC4, PHYHD1, EIF4A2, PHTF2, CEP128, TCEAL9, CENPQ, PRPF38B, TRAPPC6B, GNAI3, NPAS3, NOP14, PHLDB2, PICALM, PHF10, MROH6, PPFIBP1, SPOPL, MAP2K6, THSD7A, KIF5A, MEGF6, COL5A2, QSER1, CCDC62, NCOA7, GNL2, CMPK2, KLHL33, CLEC2D, TNFAIP6, BCAP29, PRKD3, DGKI, TRIP11, ZMAT1, RAB27B, CEP57, BSCL2, ZEB2, DNAJC2, GOLGA5, FMOD, GABPA, CDNF, MTSS1, CENPH, CKAP2L, PAPPA2, CDK11B, EDRF1, ANKRD24, SOX9, ALDOC, SAMTOR, MYSM1, DGKA, ZBTB10, SLC7A1, ZBTB11, SPICE1, HAUS3, PAN3, HIBCH, SPTBN1, MAPK12, ZMYM6, SBF2, EIF2AK2, ERO1A, TANC2, UGCG, TCP11X2, MIER3, TASOR2, EMSY, GPR135, RNF6, RGS11, JAG1, MOB1B, SREK1, ECT2, PLAU, CAVIN2, MLLT10, PARPBP, PLSCR4, IRAG1, FAM161A, MIER1, CCL25, ACTG2, RWDD3, NECTIN3, OLA1, VCAN, FERMT3, PALS1, RNF146, TSPAN12, TRIM36, UBXN4, ANKRD26, PIPOX, COG5, PRELID2, CPEB4, PIEZO2, CEP162, FMN1, VEGFC, TRIM2, MID2, ARIH1, ZFAND6, TAB2, MACF1, ANK2, CHPT1, PHIP, CNGB1, NAT2, SMC4, H2BC6, TATDN1, LRRC75B, SCRN1, LIN7C, LYAR, SLC66A3, SOS2, AMMECR1, GTF2H2, PSIP1, RNF13, RBBP8, GPRIN3, NASP, ZKSCAN7, UPK3B, ACRBP, ATG10, DLC1, PUS3, PTBP3, MEIS1, MYO19, PDE3B, SHCBP1, CCDC50, ANKRD28, AKAP12, CFAP100, GNG12, GOLIM4, WBP4, USP9X, ESR2, SRSF10, PRKCG, AHCTF1, HNRNPDL, ERAP1, ARHGEF6, EIF5B, KMT5A, LRRFIP1, AP3M1, CYP27B1, PRRC2C, SMOC2, FEM1C, ASH1L, RBM27, TTLL3, SULT1A1, SNX32, TAF9B, MYL9, OSR1, CHD9, TENT5A, CEP70, PRSS27, DOCK7, CXCL12, PSD4, STAG1, IRF7, PURA, LIMS1, GDAP1L1, PAPOLA, ARL14EP, NIPAL1, ZDHHC20, POGLUT3, TMSB4X, ZDHHC21, TM6SF1, EMX2, MFAP4, ABRACL, TMT1B, ZBTB18, LLPH, EIF4EBP3, CCNC, NXF3, DDHD1, ATXN1, CETN3, DNAJC28, CEP350, HOXA5, NOG, SYT12, JMJD1C, UCHL5, NEMF, INTS6, UBA5, PDK1, ZFC3H1, PRPF40A, ITGBL1, EIF5, CFDP1, PNPLA8, MKX, POLA1, CLVS1, TRIM39, LUC7L3, SOCS2, NAALAD2, HNRNPM, PLCXD2, HCCS, CCL20, BAZ1A, MTERF3, AGBL3, PLS3, FAM3C, BRIX1, RABGAP1L, TBX6, RTF1, PARP16, GRIA1, NREP, SAXO2, HDAC2, LETM2, CDADC1, RAB9A, H3-5, SMG1, F8, TOP2A, PLAG1, SEMA3C, FBXO5, TEKT2, RAD51AP1, SGCD, CUBN, LRRC70, PCYT1B, ACP1, MTRF1, DLK1, BRCA2, UNC13B, VEZT, MYO9A, MRPL42, PCDHGC5, NDC80, USP25, TRPV1, RSPH10B, TDP2, TGS1, RNF144B, SCAPER, HMGB2, KPNA4, ARHGEF15, CCN1, PRXL2C, GJB5, LPAR6, ANKRD1, TOGARAM1, AP1S2, DSE, HOXD4, ATAD2B, MBIP, GLIPR1, CABYR, NEXN, TLE2, MAP3K15, WASL, MAB21L1, MND1, ZRANB2, MAMDC4, EGFL8, SMARCA2, ABI3BP, CD46, CEP85L, SHLD3, AP4E1, PDS5A, DST, STX11, ATXN2, FNBP1L, SCFD1, ADGRD1, SYCE2, CFAP210, DYRK2, RB1, NAPB, EOGT, TAF1, CLIP1, ZKSCAN2, EHBP1, MSANTD1, FBLN5, SKA2, STARD4, EIF3A, WNT2B, ASAH2, FAM114A1, VAMP2, PDZK1IP1, SOX11, ANP32A, RGS2, IRGM, GTF2A1, POLI, H2BC8, CEBPZ, ZFR, SERPINB8, STAR, CXCL17, KLK14, TRNT1, ZFYVE16, ACTA1, FAM111A, EML5, GK, STX17, SLC25A36, TTF1, NOC3L, SORBS2, SRSF1, SCN2A, ACAP2, STRBP, XRCC4, CCP110, STXBP3, COL8A1, RUNX1T1, NEK7, JARID2, TMEM263, RP2, DKC1, CCDC171, MSRB3, MIS18BP1, ICE2, TENT2, ARID3B, MCAM, TCEA3, NFAT5, PWWP3B, FRA10AC1, ERCC6L2, KLHDC8B, PRP4K, SV2A, TBC1D8B, CP, IGF1, LMO7, MYO1A, HSF2, RTP4, UFL1, FCHSD2, RAD18, KRCC1, SMARCAD1, SEPTIN10, GPR75, ETAA1, BMP2K, PPP2R3A, NOL8, TBC1D32, GREM1, DNASE1L2, LAT2, CCDC14, MYCBP2, APOOL, LEO1, SYN3, LNPK, RAD54B, LMOD1, CCN3, CCDC186, KIF4A, TLR1, TAF1D, SPP1, FNDC1, PCDHGB1, SMAP1, YME1L1, KIRREL3, CAV2, EBF3, ATF4, PTGER4, TRIM69, TNFAIP8, ZKSCAN8, PIGA, SPARCL1, FANCB, TMEM106B, CCDC88A, ABCA4, CSNK1G3, SPAG1, SLC16A4, DHX9, GAS2L3, TDRKH, ATG3, ATP2B1, SCG2, NR6A1, DUSP8, GKAP1, TAF1A, CELF5, MAP4K3, FNBP4, TRMU, ADAMTS1, PTPN12, TRMT10C, CD274, ZBTB20, LRRC17, WNK3, FERMT2, HMGN3, FBXO11, INPP4A, ARHGAP5, SMC2, IPO7, YAE1, RSRC2, NBN, SPATA1, CAPN6, COL27A1, NDRG1, KANSL1L, SMC6, NUDT12, RFC1, NECAB3, TARS1, GK5, RBIS, DMXL2, HSPA4L, LIG4, DDR2, ZFP2, PDZD7, AKAP11, ARL15, TLK1, FAR2, LCP1, FXR1, DZIP3, PLAC8, ZC3H13, RGS5, ARPC5, BBOF1, DACT1, CTSO, MPP7, RBM25, INTS12, RPGRIP1, FAM13C, SC5D, NDRG4, PPIL4, CELF2, CREBZF, TMEFF1, NPTN, UBN2, TEX9, SMAD9, HMMR, MERTK, PLEK, DNAJB4, C2CD5, TSPYL4, H1-3, SFMBT2, COLEC12, HACD2, TMEM170B, SERINC4, NUCLEOLIN, RPS24, PCMTD2, HTRA4, ARL4D, GBP6, GPD1, CEP295, CALHM5, TRAPPC2, DQX1, CEP170, LCTL, SMIM10L1, CSPG5, CCDC148, TM6SF2, GADD45G, LNX1, MTRF1L, ERBIN, MTDH, PDIK1L, ZBTB16, JAK2, PIGB, GLI1, NAE1, EIF3E, LRRCC1, RNFT1, G2E3, DCN, PELI1, GPR88, ZNHIT6, TBC1D19, RC3H2, EEA1, TIMP3, GPC6, KIF15, STEEP1, TIGD2, SLF2, PINX1, QTRT2, TCAF1, SMARCA1, ZNF431, CENPP, ARHGAP31, TCF12, TRIM56, LRIF1, NR2F6, CLK1, ZRSR2, NRBP2, TMX3, GCFC2, CEP192, UGP2, ZMYM1, ALG14, RAPGEF6, FSBP, ARL4A, DNAL1, GMFB, XPO1, SAMD5, TAF15, NLRP2, PCLAF, AFF4, CD302, MORC4, PPWD1, CCDC66, ACSL3, CHM, CCDC17, NHS, RNASE10, UBXN2A, CDC14A, NOCT, ATP7B, LVRN, CENPC, PIH1D2, CREB1, UVSSA, SLC27A3, LRCH1, CDC42EP3, DOCK11, HOXA3, KMT2C, SCN7A, ATRX, N4BP2L2, RFX3, NEIL3, PURB, PDE4B, NCALD, C4A, CAPN7, CNTLN, NPAT, PEG3, NOL7, BIRC2, WDR38, RANBP6, ZFP14, PDE7A, GIN1, CTDSPL2, CDKN1B, SP4, ANKRD49, CRIP1, CMC4, REP15, CACNA2D1, SH2D5, DCLRE1C, VPS54, FAT4, SLC12A2, FYTTD1, TRA2B, SHOX2, CDC7, NKAPD1, ZBP1, RORA, AMT, CCDC77, NDUFAF4, MCTS1, GPC4, RASA2, CATSPER2, PKIA, KCNIP2, ULBP1, PIF1, CHAC2, MED7, HMGB1, PPP3CA, SYAP1, FAM107B, ROCK2, INPP1, NR2F2, GPATCH4, OTUD4, EFCAB3, CNRIP1, DYNC2I1, RASSF4, MFSD2B, ZC2HC1A, TG, KIF14, WSB1, CIBAR1, TTC14, ZNF148, SOWAHC, LRRK2, AP5M1, STBD1, FBXO48, RGS16, CRACD, NIN, ANKRD17, NUP54, ZNF445, BASP1, USP2, MNS1, COL11A1, BRCC3, CWC27, CHMP5, TPPP3, KCNK3, ALPK1, MR1, H1-4, PRR22, DIS3, POLK, KDM3A, RHOBTB3, ADHFE1, LIMCH1, OGFRL1, RB1CC1, STK17B, OFD1, EIF5A2, CHKA, RBM41, GAS2, NEGR1, DEPTOR, MBNL1, NAA15, CUL9, UPRT, ST3GAL6, INTS6L, DDIAS, DNAJC3, OSGIN2, ANLN, MGAM, CEP290, DPH5, OVGP1, OSBPL9, CCNH, RRM2B, HERC4, MRPL50, LDB3, WAC, ADRA1D, FZD4, SPDL1, NUP210L, BMAL2, SQLE, CASP14, RNF111, ANGPT1, ADAMTS5, GLMN, SYNE2, CENPU, APOL6, VEPH1, AEBP2, SORCS1, AVIL, CDC27, SFXN2, RSL1D1, FAM169A, PGAP1, THRB, DCAF17, UGGT2, ABCE1, DGKH, ELL2, KIF5B, CHMP1B, IFT88, JADE1, GLCE, FGFR1OP2, GTF2H1, KIF20B, CACYBP, RASL11A, NKIRAS1, DMAC2L, SNX2, HAS1, CCDC82, TAF5, CPNE3, TRIM59, USP47, HIPK4, STX1B, NPAS4, TET2, SH3BGRL, COL28A1, ARSK, MDM4, B3GAT2, SLC16A6, FRK, CDC14B, ATXN7, LPP, GEN1, ENOX1, AGTPBP1, BRWD1, ARNT2, ITGB1, AXDND1, ACADM, RNF138, CDH11, EIF2A, INTS8, RPS6KB1, VGLL3, GNAQ, COMP, CWC22, SUV39H2, U2SURP, CCDC141, UBE2V2, GATA3, TPK1, SETD5, DENND4A, ASPN, USP1, RAB1A, HOOK3, PKNOX2, CHAC1, LACC1, FCHO2, DDAH1, PIWIL2, FKBP3, CCDC80, SGO1, SFRP2, CCDC74A, CAAP1, PSME4, TCEA1, MX1, IFT81, IL18BP, BCL11B, ABCG4, HIF1A, SRPK2, SEC63, ELOVL6, VPS4B, DACH2, TMEM161B, MET, AKAP5, GPATCH1, UIMC1, CLOCK, ZFP69, ARHGEF9, CCN2, PLAA, USP53, VAMP4, TEAD1, STIM2, ADAMTS6, COPS2, TANK, GCC2, CCDC59, ARL13B, MBD5, MTREX, ZSCAN30, FAM133B, COX6A2, NPNT, PHF14, ERGIC2, MTMR7, VEGFD, MAP1B, OSMR, P4HA1, VPS13A, LPCAT2, ACOT11, BAZ2B, ASCC3, RNF170, ODF2L, C1GALT1C1, MAD2L1, TRMT13, IFT57, CPEB1, GRPR, TMF1, ATM, ATAD2, CLCF1, MAF, ODR4, PRDM9, ETFRF1, BNIP3, HNRNPA3, MAP4K5, ERRFI1, ARMCX4, ZC3H6, AMN1, IL11, UTP11, TFPI, DDX46, MTX3, NPY1R, KLHL28, NABP1, CDKL2, ANKRD13D, PDP1, NKAP, YTHDC1, ETNK1, HERC6, CDKN3, ERLEC1, VPS37A, PRPF39, MPP2, RBM4B, SEPTIN2, MT-ND4, PCDHGB4, GPR17, GOLGA1, ID3, SANBR, NRIP1, FER, ALDH6A1, NSRP1, SNED1, THOC1, ALCAM, TBCE, ZBTB38, OMD, CBLN3, H2BC13, F3, CD2AP, PNMA1, DYNLT3, GJA5, CAMSAP2, CAPNS2, TAGLN, MBD4, NIPBL, TTK, MAPK8, MT-ND4L, TBC1D12, ANXA3, RNF207, SLC24A5, RASGRP3, ARHGAP33, ANKRD35, ARHGAP4, TBX15, MAGT1, DPY19L4, HAUS1, FANCL, CCNG1, TRMT11, BRWD3, ATP11B, FAM193B, DNM3, UQCRB, RAD50, MBTD1, APOBEC1, SGTB, KDM7A, PARG, DENND4C, GPR85, MOB4, DBT, CEP57L1, GPR63, LPGAT1, SETDB2, TSTD1, SIKE1, RND3, DIAPH2, THY1, LIN28B, BBS7, CEBPG, FRG1, MLLT3, SNAPC5, CD24, ZCCHC7, PKN2, TMEM95, UPF2, TMOD3, PNPT1, NPPB, RLF, RCOR1, ETF1, AOC3, APC, SLC39A8, KRAS, MZT1, LRP2BP, EPRS1, NAA50, TAF13, CORO2B, LXN, SH3TC2, RFESD, IQANK1, DDX3X, IGSF9, CEP55, CENPF, PILRA, PTS, HOMER1, CASK, ERCC6, HACD4, TRPV2, MANEA, ARMCX5, NEMP2, EIF2S1, DSEL, PYROXD1, PPARGC1A, MT-ATP8, EZH2, SLC39A13, GPBP1, WDR43, EFCAB8, PHF3, SPOCK2, GPER1, SDCCAG8, TBC1D23, ZFP37, MOSPD1, CHML, GRB14, MAPT, CEACAM1, STK39, SYNE4, TRPM7, WDR44, PPEF1, GNG3, FMR1, STAG2, HACE1, UBR3, ADRA2A, SYCP1, ARMCX3, RAB39B, FAM124A, TAF7, GFRA1, STX16, DDX5, DNAI4, HNRNPR, XK, KCTD9, VCL, CDK8, PNN, LMBRD2, ECSCR, PRIM1, SLIT2, TOM1L1, DNM1L, SKA1, RAB36, USP34, MARCHF7, TFAP2A, HAUS6, AMER1, PLEKHA1, RBM39, NOL4L, OSTN, SVEP1, CDK12, LENG8, PTX3, TNMD, CCNT2, LIFR, MTF2, PPP1R12A, PYGM, CALML4, GTPBP4, CERT1, HEMK2, NTRK3, TNFRSF25, CDO1, LCAT, CD109, BDP1, FANCM, OSBPL8, SPACA6, HECTD2, ARMCX1, TMEM255A, UBE2Q2, CKLF, FLRT2, PCMTD1, DNAJC1, PDGFB, SYNC, SENP8, ZNF318, FBXW10, LRRIQ3, SLC7A5, ASAH1, TET1, IWS1, SECISBP2L, MGP, SYDE2, NCAPG, FNIP1, ANKLE1, ADAM33, ARFGEF1, RPS6KA5, KNL1, IFRD1, RRP15, TMCC3, EFNA5, KDM6A, DYNC1I2, PIM2, TMA16, RAC3, HECTD1, MSS51, S100A7A, SMIM40, NCAM1, SAP25, WT1, DCHS2, PNISR, E2F5, RAP1A, MLH3, PHF20L1, IGIP, ACBD3, BMPR2, SEC31B, CLU, RUFY3, STXBP4, DDIT3, USP18, ADAM22, KIF27, BPTF, TOMM70, MYOM1, TTYH1, DIRAS2, DCLK1, PRKG2, GDPD3, GOPC, ATP13A3, MAN2A1, MAP2, MBLAC2, XIAP, PRKCA, H2BC4, RSBN1L, MEIS2, RNASEL, MTM1, SLC1A3, USP33, THSD1, TOP1, LARP7, TRIP4, PCM1, USF3, ACTA2, CRAMP1, MOSMO, DUS4L, SNX24, CIART, OXCT1, CNOT6, KBTBD8, CLMP, RSRC1, SNRNP48, SELENOP, PBX1, PDE8B, DNAJC13, RMDN2, COL20A1, PLK4, OGN, CCNB2, TLR6, EPC2, TSC22D2, CDC37L1, MICU3, PJA2, CRELD1, CNGA2, GPATCH11, PI15, TRA2A, RABEP1, SLFN5, CYP39A1, PLXNB3, NAALADL1, DZIP1, DUSP10, ZFP91, SLC25A27, WASHC4, UBXN2B, EEIG2, PAPSS2, SPAG9, INO80D, ARHGAP20, PTPN4, VAMP1, CHRD, FXYD3, ARHGAP11A, KPNA3, CLK4, DEK, DDX10, PDE4D, ATOSA, DLD, KCNAB1, NCK1, NAA16, CCNYL1, KIFC2, SCYL2, ZBTB37, KLF8, HOXA6, PHEX, IKZF5, HSPA12A, PUM2, RCCD1, LPAR4, BOD1L1, CCAR1, KIF21A, FGFR3, CAMK2D, GBP7, SENP6, FGFR2, GULP1, MOB3C, NUFIP2, RPF2, ZBTB6, CPED1, EGF, CHD2, BTAF1, FAM171B, TRIM68, THBS1, TPX2, CHIC1, SENP7, NMI, FZD5, FAM162A, LARP4B, CEP83, ITSN2, SELENOW, SYNJ2BP, RBBP6, THAP2, SYTL2, MKLN1, MT-ATP6, ELAVL2, TJP1, ING3, RBMS3, FBXL3, PTPN2, HNRNPU, SOS1, MED13L, SERPINC1, ATG16L2, PIBF1, RSBN1, DEPDC1, COL2A1, GBP2, DRP2, ERCC5, ZWILCH, N4BP2, NUF2, ZFHX4, CASP1, DIXDC1, HTATSF1, KATNBL1, SLC25A46, CPLANE2, CALD1, TCERG1, GNPDA2, SPA17, TCEAL8, KCNN3, C4B, TSLP, ESF1, IFT80, EXOSC9, NAP1L1, SF3B1, UPF3B, PROSER3, SELENOT, CKAP2, MYNN, ELOC, CRIP2, NCOA6, MTUS1, CAPRIN2, MYADM, CCDC169, PROKR1, FILIP1L, TTBK2, CISH, NUDCD1, TFG, IFIT2, NDUFAF2, GABRE, SMC1A, SCLT1, OSR2, ZEB1, ATF3, FAM135A, CUL2, KRT15, COMMD8, ZKSCAN3, ABRAXAS2, EPB41L2, TRIM23, CDC25C, ARID4B, TRIM8, KIN, ARHGAP21, GUF1, CUL4B, CKAP5, PAPOLG, BBS4, CCDC191, RSAD2, ZFP57, PDE1C, MIOS, DENND2D, NPM1, TRIM71, MEIOB, SLK, AIDA, PPP2R3C, SUCLA2, FOXN2, ITGA6, TRO, TUBGCP5, COX20, SFR1, POLQ, TMOD2, DUOXA1, TTC3, MATR3, CLSPN, RASA1, GBP3, ZBTB4, GPHN, ACOT2, CREBRF, MSH3, SAMHD1, ADGRG6, ABHD18, SLC17A9, KDM4C, SH3GLB1, SCAF11, POSTN, CFAP43, SKIC3, BTBD3, BRIP1, LANCL3, CAPZA2, MYLK, RGS20, PTBP2, ID4, SEMA4G, ARHGAP18, HNRNPH3, ZC3H8, PARP2, ATXN3, GDPD2, RNASEH2B, BRD8, CDHR1, YY2, MARCKS, TUBB2B, BCLAF3, ZDHHC13, PPP4R3A, HAT1, FBXW7, NBEAL1, NMD3, MINDY2, TAB3, UBE2C, RHBDL1, KIF5C, SUB1, RALA, LRRC55, PSMC6, ZMYM5, NOX4, SBNO1, EPHA4, RTL5, RNF20, CRIM1, RPS6KA3, STIL, WFDC12, CDC50A, EPM2A, TYW5, XAF1, GPR137C, RSU1, RABGGTB, RELL1, NEK1, MX2, ULK3, GNG2, TCEAL1, IDH3A, CUL1, RNPC3, LIN54, CCND2, IL1RN, HNRNPA2B1, LCORL, PMS1, BLM, CCNL2, MASTL, PRRX1, NSD1, HOXA2, GXYLT1, DNHD1, CCSER2, KRT7, CHORDC1, PIKFYVE, RECK, ANKRD12, MASP2, MTPAP, CHD1, CNOT2, LNPEP, GAB3, ZRANB1, ASXL2, FLRT3, TRIM43B, LAMB3, ZSCAN26, CXCL10, RASAL2, CARNMT1, CLCN3, ATP11C, PRDM5, ADAM10, CDC42BPA, MPHOSPH8, CCDC34, ITPRID2, HDX, TOPORS, GRK4, ANKRD11, FAM227A, GIGYF2, GTF2E2, MIB1, CASP4, SUSD2, HPF1, PRKAB2, PLA2G4B, HNRNPH2, NAB1, CHD6, SLU7, LARP1B, SRP19, OAZ3, CAST, UBA3, LGALSL, SLX4IP, SEMA6A, RNF125, LRRC39, MAML2, KRT83, STARD6, RBM28, PRC1, PAIP2, RBM18, PPIP5K2, RAB6A, TIMM21, DMTF1, GPR176, NNAT, TMEM123, KANTR, IGSF6, MOSPD2, KLF7, LUC7L2, EFR3A, DLX1, CCDC138, GNB4, SEC62, IFT74, TMEM184C, FOS, ZMYM4, LRCH2, PLEKHS1, MCF2L, GARIN1A, ANKHD1, REL, PALLD, ZBTB41, TRPS1, PI4K2B, DTNA, PLXNA4, RIF1, ACADSB, YPEL4, CENPK, ORC3, CBX3, TERF1, STXBP5, MALT1, CDC73, TAOK1, BRCA1, EFCAB7, NXT2, ABCA1, ZMYND11, BFAR, PDE1A, MAP3K1, CCPG1, XRN1, TAX1BP1, IREB2, BBS5, CTBS, KMT5B, ZFP62, RSF1, JAK3, AGER, SGCE, REXO2, ACSL4, HOXD3, TMC3, EMC2, ELMOD2, LRRC4C, STAT2, GLT8D2, CREM, CDH2, CLCN6, PLK2, ZFPM2, SNAP23, IGF2, DIPK2A, STC1, CFP, ZBTB1, RPP30, KRR1, SP100, MUC2, CEP135, PRIMPOL, RBMX, SP3, MTRES1, NPHP3, PSD3, PDS5B, SPON1, HSP90B1, HYKK, ADAMTS12, CCDC174, RBMX2, PLOD2, CDK13, RO60, BBIP1, GOLGA4, PRRG1, TMEM220, ANG, CNOT7, TNNI3, TMTC3, CPAP, CUL3, CYP11B1, PPIG, ZAN, TCF7L2, L3MBTL3, PPP4R3B, ADGRL2, RMI1, RAPH1, MT-ND3, PWWP2A, EVI5, DDO, LGALS4, BMI1, CALCRL, FPGT, PCDH18, OGT, OAS2, JRKL, SPIB, IQCB1, VEGFA, TLCD3B, LFNG, EIF2S2, RAB11FIP2, CHMP4C, ATAD5, PGBD1, DIMT1, RADX, ENO2, METTL5, PGGT1B, PVRIG, LRP6, DLX2, CDSN, SREK1IP1, NUCB2, IKZF2, LGI4, PCGF5, NUPR1, ATP2A3, CLCN1, SEPTIN11, TRAPPC8, TGFBR3L, KDM5A, PPM1K, ATP6V1G2, GTF3C3, FXYD1, NFIA, NFIB, PRSS23, AP1S3, POLN, BDNF, STAC3, PNLDC1, SNAI2, SERPING1, MPHOSPH6, ARMC2, SIRT1, STK3, SNX10, CLASP2, ROCK1, UBA6, GBP4, CSGALNACT2, HELLS, SRSF5, CCDC47, MEGF9, ABI2, GLCCI1, TOPBP1, INO80, SLC43A1, RANBP2, GORAB, FUBP1, FLT3LG, ARGLU1, NMUR2, NKTR, SIMC1, PTAR1, FHL1, PAPOLB, ALDH1L2, PIGG, AKAP8, TIPARP, TRIM6, POLR3G, SLTM, MYCBP, PAPPA, NAMPT, WDR72, PDLIM5, FST, EGR1, PLP1, EXOC6, IDI1, FNDC3A, DNTTIP2, RUFY2, KMT2E, GNAL, TTN, TBK1, FKTN, HAS2, PRUNE2, CLMN, DENR, FAM76B, AKAP9, ZC3H14, DCUN1D1, KCNRG, ZBTB26, COL6A5, IL18, ECM2, CC2D2A, IFIT3, ESCO1, TPP2, NHSL2, CACNA1A, DUSP5, SACS, IZUMO4, YOD1, CYP2S1, SERBP1, MRPL1, EIF4E3, MORC3, MBNL2, FGF7, METTL4, LPL, LYSMD3, DNAAF3, ABHD17B, BBX, SPC25, CEP152, EFNB2, ZFX, RPE, SMCO3, IRS1, ITCH, PDZD8, BCLAF1, USP45, CASP8AP2, RLIM, NUSAP1, PNRC2, KIF2A, VPS35, EYA1, PARP8, SPATA6, TLK2, RPL4, RALBP1, RNGTT, RAD17, RAB27A, HNRNPH1, OIP5, LOX, KTN1, GLT8D1, GATC, SH3KBP1, TPM1, ADAMTS9, BTBD8, TNRC6A, TPR, PABIR2, CCDC15, ESCO2, ACTR2, PAXBP1, ANKRD37, LSM12, CDC5L, MGA, DMXL1, IK, MTERF2, MUC1, TNC, VBP1, FAM204A, CNTD1, DRC8, TNPO3, SON, UBE3A, ZFP36L1, NCOR1, EXOC5, NSA2, ABCB11, ERICH1, TPM4, IFIT1, TOP2B, PRR18, PDCD10, MIPOL1, TXNDC17, CSDE1, BRAF, DZANK1, TPMT, XPA, FBXO30, HPS3, MSL2, YTHDC2, KRT81, HMGN5, MPHOSPH10, GPR173, ZCCHC10, MPDZ, KIF11, ZZZ3, OSGEPL1, ID2, KIF23, RALGPS2, TRAF3IP3, AHR, RBMS1, ZFP90, HEPHL1, GREM2, AFAP1L2, ACVR2A, RASGRF2, SLC35G2, EDN1, NR4A2, SARNP, BET1, SLC18A2, TNFRSF18, MT-ND1, PTPRF, PDCD4, NR4A1, SORBS1, TGFB2, FHL2, COX7B, RGS8, CPSF6, SRSF11, ZCCHC9, CREB5, CLDN2, MT-ND2, YTHDF3, DYNC2H1, CHST3, TUT7, ADAMTS16, DNAJA1, SHOC2, DHFR, PRR11, RHOF, MYEF2, RBM48, TSGA10, TBC1D15, PANK3, PKP2, PON2, SNX16, TASOR, TSPYL2, RNF32, EFNA2, CARMIL2, ALMS1, RPF1, SAMD9L, PREX2, GGPS1, SHPRH, ZDHHC17, CSPP1, DLGAP5, SASS6, CEP95, SUCO, SWT1, STAM, NBEA, MFAP5, FAM13B, TAF9, SNX14, RUBCNL, CDH17, MIA2, MIA3, HLTF, ZC3H11A, H2AC6, MAGI3, PPID, PAK3, CCNL1, SRFBP1, IL6, PUS10, GOLGB1, C1GALT1, RBM6, MITD1, TBC1D31, ZGRF1, TMEM184A, CSGALNACT1, PTN, SOAT2, SEPSECS, CRNKL1, CYRIB, NUDT4, ANKRD44, CCDC122, PARP14, HOXC13, RDX, KLF6, SETD2, BNIP3L, RAB5A, KLF12, ARHGAP12, AKT3, RBM26, RALGAPA1, SLC4A7, NRP1, SMARCA5, DRAM2, PPM1E, ANAPC10, CHEK1, SACM1L, SYNCRIP, MYO5A, PRND, MTIF2, ARL1, FAR1, ZBED6, MYBL1, EPS15, BMPR1A, LZTFL1, LCA5L, WAPL, KIF18A, FAM8A1, PLEKHH2, P2RX3, GBGT1, YES1, RICTOR, ITGA1, SEPTIN7, PLCB4, PYROXD2, CCNA2, RMND5A, NOP58, THUMPD3, PHF19, GPC3, F5, NXF1, TMEM132B, OXR1, SOX4, CNEP1R1, GARIN1B, SLC35A3, ANXA1, MAN1A2, GLS, FOXP1, ASPM, LIPG, PTEN, CCDC39, ZMYM2, BIRC6, KIZ, KBTBD3, DAAM1, TXLNG, MKI67, IL13RA1, USP32, P4HA3, CDKL5, STRN3, DHX36, KLF9, POGK, SLMAP, ARID4A, THOC2, MT-ND6, SLC30A9, TRIQK, AFAP1L1, SLC7A3, DPM1, ZC3H7A, MAOB, TMED5, CDC40, TLR3, ZCRB1, HDGFL3, KRT19, HVCN1, SUZ12, SLC15A2, ALKBH8, ADAMTS10, UTP14C, CARMIL1, ANKRD23, SRSF7, BTG3, PCNP, AOC2, CASP12, RAB8B, REV3L, NEB, NR1D1, NPFF, THOC7, CFAP69, VCPIP1, TRIM33, IMPG2, KAT6B, QKI, CLN3, NIBAN3, SAMD4A, VPS26A, TIAL1, ECHDC1, CAPS2, MED13, PLCB1, KANSL1, AK5, SMC3, TMEM191C, KLF4, CNTRL, RAB30, ARHGAP29, KIF3A, S1PR1, FHIP1A, IFI44, BLZF1, CRBN, DBF4, TARS3, CFAP46, ALG6, NCKAP5, LEKR1, CCDC90B, ITIH2, THPO, KLHL23, PLA2G4C, ABRAXAS1, MAP9, ITGB3BP, CARF, ATP1B2, ATF2, RBBP9, MSI2, ZHX1, RNF2, TIA1, MCM8, APLN, KAT2B, NPR3, SETX, ATXN7L1, HAUS2, SDC2, LSMEM2, BUB1, KRIT1, RBP2, CCL28, ZUP1, HMGCS1, WWP1, METTL14, SCOC, HERC3, SYNE1, PPFIBP2, DENND10, RSRP1, SNX13, PPL, TINCR, PHYHIPL, CLDN19, TUBB3, AFTPH, CFAP36, USO1, MT-ND5, PDCD5, PBRM1, DIAPH3, NOTCH3, PGM2L1, RIPPLY1, CAV1, HSP90AA1, CCNE2, KIDINS220, UTRN, LARP4, ZNF292, DOP1A, SEMA6D, EML4, SLC25A40, CCDC18, SSBP1, RRBP1, POLR1F, RASSF2, TAF4B, ADAM9, EBF1, PUM3, TUG1, PRR14L, WNT10B, SCP2, BORA, ACBD5, SMCHD1, GHR, ZC3H15, ADCY1, RBM34, RPGR, SOCS4, CEP72, RNASE4, LSS, VIM, CCDC112, NHSL1, ZNRF3, MBD2, TDRD3, LIME1, ANKRD16, SYNM, HGF, USP15, ZBTB33, SMC5, LIN9, ABCB7, PCF11, H2BC9, ACKR5
